Gene lists read by software from the paper's tables and supplementary files (Rummagene). Names were converted to human gene symbols, whatever the organism studied; row order is not kept.

Genes (19): B3GNT7 COL3A1 FAM3C GLUD1 GMPR2 H2AC21 IL18 INVS LOXL4 LRRC59 LRRFIP1 PCBP3 PRPSAP1 RPA2 SYT5 TJP1 TOMM70 U2AF1 USP6
Column: 12964_2017_Article_169.nxml--Gene
Caption: 364 exosomal proteins was found to be associated with the TGFBR2 expression status of HCT**1**  TGFBR2-dependent exosomal proteome of HCT116 MSI tumor cellsCOL3A1FAM3CGMPR2HIST2H2ABINVSPRPSAP1LRRC59LRRFIP1PCBP3RPA2SYT5TOMM70AU2AF1TJP1B3GNT7GLUD1IL-18LOXL4USP6

Paper: PMC5379773
